Source: Rummagene, which extracts columns of genes from supplementary tables. Genes are given as human symbols even where the study used another organism, and not in the table's order.

Genes (18): ATM, ATR, BAP1, BARD1, CDH1, CDK12, EPHB1, FAS, FLT3, MSH6, MUTYH, NF2, PBRM1, PIK3CA, PRKCI, PTEN, SETD2, TP53
Column: 10238_2024_Article_1342.nxml-Table_2-Gene

Genes (18): ABL1, ALK, ALOX12B, APC, ARID1A, CSF1R, ESR1, FANCA, KMT2A, LTK, MDM4, NSD2, POLE, ROS1, SF3B1, SOX2, WT1, ZNF703
Column: 10238_2024_Article_1342.nxml-Table_2-Gene_1

Genes (20): AMER1, AR, BRCA1, BRCA2, CIC, CTNNA1, CTNNB1, CXCR4, DDR1, DNMT3A, EP300, ERBB3, ERRFI1, FGFR3, GRM3, HGF, HSD3B1, IDH1, INPP4B, IRF2
Column: 10238_2024_Article_1342.nxml-Table_2-Gene_2

Genes (17): JAK2, KDM5A, KDM5C, KDR, KRAS, MAP3K1, MAP3K13, MEN1, MPL, MSH2, MSH3, MYCN, NF1, NOTCH3, NTRK1, PARP3, PDGFRA
Column: 10238_2024_Article_1342.nxml-Table_2-Gene_3

Genes (13): PIK3C2B, PIM1, PPP2R2A, PTCH1, RAD51C, RICTOR, SGK1, SMO, TBX3, TEK, TET2, TIPARP, TSC2
Column: 10238_2024_Article_1342.nxml-Table_2-Gene_4

Genes (28): ACVR1B, AKT1, AKT2, AKT3, ALK, ALOX12B, AMER1, APC, AR, ARAF, ARFRP1, ARID1A, ASXL1, ATM, ATR, ATRX, AURKA, AURKB, AXIN1, AXL, BAP1, BARD1, BCL2, BCL2L1, BCL2L2, BCL6, BCOR, BCORL1
Column: 10238_2024_1342_MOESM1_ESM.docx-0-ABL1

Genes (28): BRCA1, BRCA2, BRD4, BRIP1, BTG1, BTG2, BTK, CALR, CARD11, CASP8, CBFB, CBL, CCND1, CCND2, CCND3, CCNE1, CD22, CD274, CD70, CD79A, CD79B, CDC73, CDH1, CDK12, CDK4, CDK6, CDK8, EMSY
Column: 10238_2024_1342_MOESM1_ESM.docx-0-BRAF

Genes (28): CDKN1B, CDKN2A, CDKN2B, CDKN2C, CEBPA, CHEK1, CHEK2, CIC, CREBBP, CRKL, CSF1R, CSF3R, CTCF, CTNNA1, CTNNB1, CUL3, CUL4A, CXCR4, CYP17A1, DAXX, DDR1, DDR2, DIS3, DNMT3A, DOT1L, EED, EGFR, EP300
Column: 10238_2024_1342_MOESM1_ESM.docx-0-CDKN1A

Genes (28): EPHB1, EPHB4, ERBB2, ERBB3, ERBB4, ERCC4, ERG, ERRFI1, ESR1, EZH2, FANCA, FANCC, FANCG, FANCL, FAS, FBXW7, FGF10, FGF12, FGF14, FGF19, FGF23, FGF3, FGF4, FGF6, FGFR1, FGFR2, FGFR3, TENT5C
Column: 10238_2024_1342_MOESM1_ESM.docx-0-EPHA3

Genes (27): FH, FLCN, FLT1, FLT3, FOXL2, FUBP1, GABRA6, GATA3, GATA4, GATA6, GNA11, GNA13, GNAQ, GNAS, GRM3, GSK3B, H3-3A, HDAC1, HGF, HNF1A, HRAS, HSD3B1, ID3, IDH1, IDH2, IGF1R, IKBKE
Column: 10238_2024_1342_MOESM1_ESM.docx-0-FGFR4

Genes (26): INPP4B, IRF2, IRF4, IRS2, JAK1, JAK2, JAK3, JUN, KDM5A, KDM5C, KDM6A, KDR, KEAP1, KEL, KIT, KLHL6, KRAS, LTK, LYN, MAF, MAP2K1, MAP2K2, MAP2K4, MAP3K1, MAP3K13, MAPK1
Column: 10238_2024_1342_MOESM1_ESM.docx-0-IKZF1

Genes (28): MDM2, MDM4, MED12, MEF2B, MEN1, MERTK, MET, MITF, MKNK1, MLH1, MPL, MRE11, MSH2, MSH3, MSH6, MST1R, MTAP, MTOR, MUTYH, MYC, MYCL, MYCN, MYD88, NBN, NF1, NF2, NFE2L2, NFKBIA
Column: 10238_2024_1342_MOESM1_ESM.docx-0-MCL1

Genes (28): NOTCH1, NOTCH2, NOTCH3, NPM1, NRAS, NT5C2, NTRK1, NTRK2, NTRK3, P2RY8, PALB2, PARP1, PARP2, PARP3, PAX5, PBRM1, PDCD1, PDCD1LG2, PDGFRA, PDGFRB, PDK1, PIK3C2B, PIK3C2G, PIK3CA, PIK3CB, PIK3R1, PIM1, PRKN
Column: 10238_2024_1342_MOESM1_ESM.docx-0-NKX2-1

Genes (28): POLD1, POLE, PPARG, PPP2R1A, PPP2R2A, PRDM1, PRKAR1A, PRKCI, PTCH1, PTEN, PTPN11, PTPRO, QKI, RAC1, RAD21, RAD51, RAD51B, RAD51C, RAD51D, RAD52, RAD54L, RAF1, RARA, RB1, RBM10, REL, RET, RICTOR
Column: 10238_2024_1342_MOESM1_ESM.docx-0-PMS2

Genes (28): ROS1, RPTOR, SDHA, SDHB, SDHC, SDHD, SETD2, SF3B1, SGK1, SMAD2, SMAD4, SMARCA4, SMARCB1, SMO, SNCAIP, SOCS1, SOX2, SOX9, SPEN, SPOP, SRC, STAG2, STAT3, STK11, SUFU, SYK, TBX3, TEK
Column: 10238_2024_1342_MOESM1_ESM.docx-0-RNF43

Genes (18): NSD2, NSD3, TGFBR2, TIPARP, TNFAIP3, TNFRSF14, TP53, TSC1, TSC2, TYRO3, U2AF1, VEGFA, VHL, WT1, XPO1, XRCC2, ZNF217, ZNF703
Column: 10238_2024_1342_MOESM1_ESM.docx-0-TET2

Paper: PMC11032274
